Paper: PMC12111686
Source: Rummagene, which extracts columns of genes from supplementary tables. Genes are given as human symbols even where the study used another organism, and not in the table's order.

Column: genes-16-00604.nxml-Table_1-Genes; genes-16-00604.nxml-Table_2-Gene
Genes (16): ALDH18A1, ACTL9, CBS, CRYAA, POMGNT1, PCK2, RSPH4A, GALT, NOD2, COL4A3, SMO, CHMP4B, POMT2, GJA8, LRP5, OPA1
